Gene lists read by software from the paper's tables and supplementary files (Rummagene). Names were converted to human gene symbols, whatever the organism studied; row order is not kept.

Genes (22): MERTK PIM2 SPAG4 ANKRD44 SCAMP5 XBP1 NUGGC ENTPD7 BMP6 CR2 TENT5C IRF4 LAX1 SEL1L3 ST6GAL1 SMPDL3B MZB1 KPLCE C7 FKBP11 SLC17A9 DERL3
Column: ijms-23-05580.nxml--Ensembl_Gene_ID; ijms-23-05580.nxml--Symbol
Caption: top candidates since they would be most likely to reverse the observed periodontitis phenotype (**Table 4**)  List of top 10 drug targetsIL6R; IL6STTNFSF11IFNAR2IL17RATLR4IL6IL1BTGFBR1CSF2RBCSF2

Genes (9): CSF2 IL6 TGFBR1 CSF2RB IFNAR2 IL1B TNFSF11 IL17RA TLR4
Column: ijms-23-05580.nxml--Target_Symbol
Caption: top candidates since they would be most likely to reverse the observed periodontitis phenotype (**Table 4**)  List of top 10 drug targetsIL6R; IL6STTNFSF11IFNAR2IL17RATLR4IL6IL1BTGFBR1CSF2RBCSF2

Paper: PMC9145972
